Source: Rummagene, which extracts columns of genes from supplementary tables. Genes are given as human symbols even where the study used another organism, and not in the table's order.

Genes (8): DNMT3A IDH2 JAK2 ASXL1 DDX41 BCORL1 STAT3 CARD11
Column: cjh-41-04-276.nxml--二代测序突变基因
Caption: 5．染色体核型及二代测序：除AML患者检测出染色体核型异常，其余4例患者均为正常核型。5例患者二代测序均检出基因突变，其中例2检出STAT3 Exon21突变，突变率14.8%，该突变被认为是T-LGLL特异性突变。其他突变基因包括IDH2、DNMT3A、BCORL1、DDX41、ASXL1等（**表4**  5例髓系肿瘤合并克隆性T大颗粒淋巴细胞增殖患者的染色体核型及二代测序结果IDH2DNMT3ASTAT3BCORL1DDX41ASXL1JAK2CARD11

Paper: PMC7364924
